Paper: PMC7201440
Source: Rummagene, which extracts columns of genes from supplementary tables. Genes are given as human symbols even where the study used another organism, and not in the table's order.

Column: MI2020-9238970.nxml--Gene
Caption: genes was conducted using the Light Cycler software 4.1, according to the 2ΔΔCt method. **Table 1**  Oligonucleotide sequences for real-time RT-PCRAGR2IRGMORMDL3XBP1∗HSPA5UBDUBE2L3CUL2∗FOXC2CYLD∗FOXO4∗TNFRSF14LAMP3FCGR2A∗LSP1∗CTLA4∗HSP90B1DOK3∗SNX20∗SLC26A3SLC39A4FOLR1∗SOD2∗TDO2ALDOBGAPDH
Genes (26): AGR2, ALDOB, CTLA4, CUL2, CYLD, DOK3, FCGR2A, FOLR1, FOXC2, FOXO4, GAPDH, HSP90B1, HSPA5, IRGM, LAMP3, LSP1, ORMDL3, SLC26A3, SLC39A4, SNX20, SOD2, TDO2, TNFRSF14, UBD, UBE2L3, XBP1
